Paper: PMC11843236
Gene lists read by software from the paper's tables and supplementary files (Rummagene). Names were converted to human gene symbols, whatever the organism studied; row order is not kept.

Column: jcav16p1631.nxml-Table_3-Gene_markers
Genes (43): FOXP3 IL17A CD2 KIR3DL1 CCR8 CD79A CCR7 STAT3 CD19 STAT5B KIR2DS4 CD8A VSIG4 CD68 IL21 IL10 GATA3 CD163 CD8B KIR2DL4 CCL2 LAG3 HLA-DPB1 CTLA4 CD86 HLA-DQB1 CD3D IL13 BCL6 STAT4 STAT5A HLA-DPA1 KIR2DL3 KIR3DL3 IRF5 GZMB KIR3DL2 MS4A4A STAT6 KIR2DL1 HLA-DRA STAT1 CD3E
